Paper: PMC10213617
Gene lists read by software from the paper's tables and supplementary files (Rummagene). Names were converted to human gene symbols, whatever the organism studied; row order is not kept.

Column: Table_1.DOCX-0-Gene
Caption: Inherited disease kits. Both kits include genes associated with different types of muscular dystrophies (**Supplementary Table 1**)  Click here for additional data file
Genes (14): CAV3 COL6A1 DES DMD EMD FKRP FKTN LAMA2 LMNA SGCB SGCD SGCG TCAP TTN
